Paper: PMC3016898
Source: Rummagene, which extracts columns of genes from supplementary tables. Genes are given as human symbols even where the study used another organism, and not in the table's order.

Column: v1.xml-TABLE_1-Gene_Name
Genes (8): BGLAP CXCL8 GAPDH GTF3A IGF1 LPL PPARG RUNX2
